Paper: PMC9452779
Source: Rummagene, which extracts columns of genes from supplementary tables. Genes are given as human symbols even where the study used another organism, and not in the table's order.

Column: Table_2.xls-前10degree-node
Caption: associated protein 1(KEAP1), autophagy related 5 (ATG5) and heme oxygenase 1 (HMOX1) (details in **Supplementary Table S2**)  Click here for additional data file
Genes (78): CAV1 IDH1 CISD1 MTDH CS KEAP1 SNX4 OXSR1 EIF2AK4 ATF4 PRDX1 CHMP5 GABARAPL1 FH NNMT SLC38A1 WIPI2 SAT1 GABARAPL2 MUC1 ARRDC3 XBP1 VLDLR BNIP3 HSPA5 HIF1A AIFM2 EIF2S1 NFE2L2 TMBIM4 PRDX6 CEBPG MTOR HMGB1 GCLC ATG5 SLC7A11 PCK2 ZNF419 NCF2 SETD1B YY1AP1 ACSL3 AKR1C3 PRKAA1 JDP2 MAP3K5 LPIN1 LURAP1L TLR4 ULK2 SIRT1 SLC2A6 MAPK8 SCP2 NRAS SLC2A1 HELLS MAPK9 AURKA ISCU BECN1 EMC2 JUN SLC1A5 LAMP2 ACSL4 PIK3CA HSD17B11 FBXW7 SLC40A1 YWHAE GOT1 CHMP6 HMOX1 GABPB1 NCOA4 DNAJB6
